Paper: PMC4565871
Gene lists read by software from the paper's tables and supplementary files (Rummagene). Names were converted to human gene symbols, whatever the organism studied; row order is not kept.

Column: 270_2015_Article_1068.nxml--CEAP_C
Caption: The patient group consisted of 24 female and **1**  Overview of CEAP clinical classification [16] for the study population (40 right and 40 left legs)ClassC0C1C2C3C4C5C6
Genes (5): C3, C5, C6, C4A, C2
